Gene lists read by software from the paper's tables and supplementary files (Rummagene). Names were converted to human gene symbols, whatever the organism studied; row order is not kept.

Genes (2359): ACACB, ANK1, ACTG1, SRP72, TRAF2, PLRG1, TACR1, ITGA7, PIP4K2B, PSMB8, ITGB7, SCD5, PARD6B, PTPN11, AIM2, PRKAA2, TANK, ASAP1, PRPF40B, KLHL9, ANAPC13, IL21R, CLDN1, TP53BP2, MPHOSPH6, POFUT2, DYNC1I1, RPN2, MGAT1, MAP2K3, PSD4, CASP7, HSPB1, EPHA4, ST3GAL1, NLRP1, ATM, RPP21, SRGAP3, ICAM2, RAB11FIP3, ENAH, HNRNPA3, GNAS, ST6GALNAC5, RAPGEF3, SSR1, TUBA1A, RPL4, SGSH, SP1, SCNN1A, GALNT10, CCR7, PLPP3, RPS27A, C1GALT1C1, DIS3L, MARCO, CD81, CLTB, GLS, RPS27L, MRPL36, AXIN2, SLC38A1, SNRPB, NUP43, MAGED1, MRPS21, CASP9, RPS9, PTPRJ, CAMK2B, EDEM1, TNNC2, MRPL20, RPS25, RPS12, SNRPC, NEO1, STX10, VPS37B, MED12, CRB3, MRPS11, IKBKB, SLC36A1, CASC3, ALG8, SELPLG, ATG13, CNOT8, TGFB1, PREB, MFNG, KL, CAPN2, MYL9, ITGA2, PSTK, VAMP8, STK11, DRD2, CTSO, STAT4, TFPI, UBE2K, RILP, SRP14, SSX2IP, BCL10, SUMO3, RBM8A, ACADM, RPL5, AP1M1, PSMD13, TNFAIP3, RAF1, WFS1, PLAUR, EPHA5, S1PR1, STAT5A, SLC12A5, AP4B1, CXCL10, PSMB3, PDE2A, SSR2, RPS6KA3, TRIP12, ITGA4, DARS2, SIAH1, POMP, NGFR, TGFBR2, FLNC, CXCL11, TCERG1, MICA, ACP5, CREB3L1, FOSL1, PTPRB, RPS3, M6PR, MGAT3, EDN1, LEF1, RAC1, CCL28, HTR1D, MYL6B, CARS1, CDKN1B, GATB, EIF2B1, TFAP4, CXCL3, EIF4A2, DHX16, ELOB, MAD1L1, AP2S1, VPS28, IRF3, NTSR1, COL21A1, DAPP1, KCNQ4, MMP9, CISH, MRPS18A, SLC27A1, SLC8A1, PRKCE, DUSP1, GNG11, CXCL9, PPARA, TBXA2R, KDR, NAA38, CASK, MAP3K7, KPNB1, PSMB7, HNRNPK, AVPR2, ULBP2, CREB1, SDC4, DIS3, ITGA5, INPP4B, CHST10, UGCG, RBMX, RASGRP2, UTP14C, PDGFRA, MAP2K6, ERC1, SEC24D, NOTCH3, FUT3, MRPL22, POM121, F2R, ITGA2B, SH2B3, B4GALT1, TUBB3, HTR7, LPAR3, EEF1A2, EXOSC4, USP39, DNAJC5, NAGPA, IL7, HLA-DPB1, CPS1, RIGI, LPAR6, CD7, KIF5C, MITF, OSMR, CCNB3, PRKCA, FZR1, EIF4E, DNAJB11, CACYBP, ETV6, PPIL1, AMOT, EHD4, BCAP31, PORCN, NCOA1, GNL3L, LSM7, AP4M1, TGFB2, LIMK1, RPL35, F11R, CCL2, MRPL2, NFYB, SEMA3G, OSCAR, HSPA5, RAB11FIP4, BAK1, EIF2B5, CD36, MAPKAPK3, PPP2R2A, PLA2G4B, BID, SPCS3, RPLP0, RPL30, PFN2, VPS25, UBE2M, GEMIN6, GXYLT1, GABRP, ST3GAL6, WNT3A, NAGLU, PYCARD, IFITM1, ATG7, B3GNT3, ITPR2, PI4K2B, RPL15, MRPL21, PRPF31, EXOSC5, DPM1, MBTPS1, SPRED3, TXNDC5, ADIPOR2, ZYX, ATP6V1C1, SART1, GPR156, AP1S3, HDAC3, FUT4, ADORA1, CD276, HMOX1, NFATC2, ME1, ENPP2, JAK2, STX4, PDGFRB, EIF4EBP1, TUBB4B, SEMA3C, MAP2K7, GNA15, MARCKS, U2AF2, PLCB1, GALNT6, ALDH3A2, CD8A, PLCD1, ACSS1, UBE2D2, RAE1, MGRN1, ATP6V0E2, ADCY6, WASF1, RASSF6, ALOX12, IFNGR2, GALNT5, RAPGEF4, PIN1, MRPL10, SRP9, SNRPD3, SH2B1, RIOK2, IL1R2, GNB5, TSPO, NRP1, PIWIL2, USE1, HGSNAT, RAC2, CST3, SKIC3, COL5A1, COL5A2, RPN1, CDIPT, F5, F8, CTBP1, FUT1, NAPA, MBTPS2, VPS37C, SHC3, GADD45B, G6PC3, ATG4A, EXOSC2, AQP3, PKMYT1, EIF3CL, CLDN4, ARPC2, RAB11FIP2, FMN2, CDH2, VANGL1, MRPS16, PDE1C, PDE3A, IARS1, RIOK1, CCND3, KCNQ5, ICAM3, UBQLN4, DGKI, PDGFD, SHANK2, PHKG2, PAFAH1B3, SNF8, TBL1X, SERPINF2, IL11, EPS15, DDX42, EIF4G1, TPR, MRPL15, RPS18, RASGRP1, ATP1B3, C3AR1, CGN, CNOT6L, ATP6V0E1, ANAPC11, ATP6V0B, SNAP29, UTP4, FADS2, NKD2, EHD3, POP4, UBE2J2, ABAT, XPO1, ITGA11, PRPF4, ROBO1, CDS2, PARN, E2F5, CLCA2, TFRC, CCL22, PRKAG2, CCL26, EIF1AX, LDLR, DKK1, BEX3, ATF4, GUSB, GPLD1, ESR1, BIRC5, CCDC12, STX2, RAB3B, MMP2, LYN, GEMIN5, ARAP3, RPS6KA2, PTEN, ATP6V0C, RPL13, TUSC3, ATP6V1F, PRPF3, SCD, DET1, CKAP4, SLC12A2, POLR2H, PRKACA, ILK, IRAK4, FGD3, RPL38, BCL2L1, CA12, CLNS1A, ACVR1C, NUP160, FST, NPFFR2, UNC13B, NCOA2, POLR1C, ZCCHC7, MAPK11, RASGRP3, ATP2B4, LIFR, ID2, PSMB1, CTNND1, PLXNA1, PIP4K2C, CDC40, MYL2, TEAD4, GNAL, RPL9, ARHGEF12, B4GALT2, LARS1, IL2RG, RPL27A, ALYREF, IFNAR2, TNFRSF11A, SELENOS, P2RY2, TRPA1, PSMB9, PLAAT3, NFASC, COL27A1, CDKN1A, ARHGEF4, ABLIM3, FGFR1, CUL1, SEMA4C, MID1, CHMP4B, EIF2AK3, TRAM1, EHHADH, MAPK10, CTSS, RPL37, ADRB2, ETV7, BUD31, CTSB, NUDT16L1, CYLD, IRF7, JAM3, BCL2, STT3A, UNC5B, SYNJ2, PPP1CB, KARS1, ENTPD4, EPN3, NUP62, PDE5A, LAMP1, UPF2, TWIST1, RPS26, ATP1B1, NUP98, TNFRSF10A, B4GALT3, PSMD7, AKT2, YWHAE, SEMA4G, VAMP3, ETS2, INHBE, SNRNP27, MEF2A, RAET1E, TNFRSF19, VTCN1, NUP85, CAV1, SH3GL3, EXOC3, MRPL1, GNAQ, PAK4, THOC1, CCNA1, NTF3, DGKA, MRPL19, POP5, SAR1B, SLC16A2, ANAPC4, LLGL1, BTG1, SMAD2, IMPA2, POLR1F, CLDN16, MAOB, EPHB6, EXOSC10, RFNG, CARD11, SLIT3, PIGL, ATG4D, HERC3, CACNA1S, NECTIN2, OGT, GUCY1B1, MDH2, CPT2, BMPR2, SRP68, IL15RA, TP73, FLT3LG, POLR3B, CFH, PLEKHO2, VDAC3, STX8, PLXNA2, PATL1, TAB3, NOG, RHOBTB1, GRK6, MAPK7, ST6GALNAC4, AP3M1, THOC3, PTCH1, PDCD1LG2, DVL2, ITGA9, SMAD5, SPCS1, DARS1, WWP2, BAG1, NCAM2, ACVR1B, PFN1, PLXNB1, DMBT1, ATG3, ST6GALNAC6, ABL1, STUB1, B3GALNT1, GNB4, VEGFC, MRPL16, PTPRM, ADORA2B, CTNNB1, PVR, CASP1, UBE3B, SRSF9, ACSL4, PFKFB2, LHB, MMP1, C1R, LAPTM4A, ANGPT1, ITGAE, GEMIN4, EIF2B3, SPHK1, MYD88, NLRP3, IFIH1, CASP8, GNPTAB, EPHA1, SF3A2, UBE2D3, POLR2D, DDX23, STAT3, APAF1, CXCL8, PPP1R15A, EIF3J, DNAJC3, SEMA3F, GTF2I, FYN, CCR10, PFKFB4, TRA2A, PRPF6, CREB5, PLAA, ST6GAL1, ARPC3, MRPS12, SH3GLB1, IL20RB, PIWIL4, SIPA1, CERS6, ADRA2C, DDX5, B2M, ACER2, ELK1, TKFC, DDX3X, ARPC1A, SLC17A5, RPP38, IL1RAP, YWHAH, PARP1, RBX1, TXNL4A, AP3B1, LAMA3, POP7, PRPF38A, BECN1, PPARD, GGA1, PRICKLE2, ALG3, RAB3A, PSMA7, TENT4A, PIGB, RAP1B, POLR1E, TIMP1, XIAP, POGLUT1, HARS1, NOTCH1, CDH1, ATP6V0D1, PIK3C2B, POLR3C, ITPKC, ACHE, FBXW7, DVL1, PLA2G4C, EDA, ATP6AP1, UBE2L6, SGPP2, LMO7, EIF4A3, PIKFYVE, MAP3K8, TP53, THOC2, PIGS, TLR2, MRPL33, EPHB4, RABEP1, EIF2S2, SEC61B, HGS, RASSF1, MYH10, ARRB2, ALDH1B1, TNFRSF10B, SNAP25, RPL10A, SMAD1, CTNNBIP1, FAU, TRPM8, SEMA4D, CRKL, MSR1, CARD9, FLNB, MRC2, NUP54, RAET1G, RRP7A, GRK5, WWC1, TRAF6, TNFRSF10D, NOB1, ENDOG, CPT1C, TJAP1, ADCY3, RSL24D1, MUC7, IL6R, RPL8, TEAD1, VEGFA, HDAC1, TLR5, MRPL32, ITPKB, ARHGDIA, SPCS2, SPP1, HSPA1L, FPR1, MRPL28, CHMP3, MRPL12, NFKBIE, HTR2C, TNFRSF21, RPS6, PRKX, EEA1, SELENOI, CD72, ORAI3, PLCB4, NCKAP1, PLOD3, TCIRG1, FZD10, PI4KA, PRKAB2, ISG15, MAP3K20, NGF, ADCY9, KEAP1, CEPT1, CXCL2, NLGN2, PDE3B, WNT3, SEMA3A, MYLK, EIF3D, AP3D1, AFP, STAM2, THBS2, RARS1, AKT3, PIGZ, ERO1B, ATP6V1E2, DKC1, PGK1, PLA2G2A, RPS6KA1, ATP2B1, SCP2, MASP1, UBE2W, YWHAQ, EXOSC7, PLA2G4E, C2, LAMC1, CD22, IGF1R, TCF7L1, EPN2, PDE6G, RPS10, GRIN3B, FOSL2, UBE2C, FGR, IL2RB, E2F4, UBA52, RAB11B, ABLIM1, IL24, TOLLIP, NPLOC4, ARFGAP2, SRSF7, LARS2, UTP18, CFB, PIK3CB, CLTA, ACAT2, CXCL14, ANAPC5, APOC3, PPIL2, EIF2AK2, GALNT3, SMO, MAP3K1, PLTP, PLCG2, KCNJ12, SMAD7, PDGFC, C3, RRAS, CTSH, RRBP1, TNFSF10, CXCL12, KITLG, PSMC5, TNFRSF8, LAMC2, SLC27A6, IL1R1, MED14, RYR2, CSNK2A1, XRN2, TNFRSF25, ENO2, HDAC2, AQR, TBC1D4, CERS5, WNT5B, THY1, CASP3, GNG10, PIP4K2A, ABI2, NTN4, TUBA3C, CADM1, IL6ST, UBA7, NUP153, HAP1, POM121C, F2RL1, OR2S2, VDAC2, MED13L, RHOA, CD70, FARSA, SH3GLB2, PABPC4, RPS5, LPAR1, SEMA6C, ARHGEF11, FGFR4, NR3C1, TNFRSF18, LMAN2, HLA-E, ALG14, CHMP2A, ALG12, PDHA1, ZMAT2, GABRA3, PSMB10, PHKB, NUP88, CSF2, PPP1CC, ATG10, SOX2, FRS2, INHBC, OCLN, DNM1L, MET, CHMP4C, TREX1, TJP1, MRPS18C, LSM1, RXRB, CCN2, DDOST, FZD8, TRADD, STX6, CERS4, BEST2, BCL3, NCAM1, PSMC3, DNAJB12, SMPD1, DIAPH3, SEC24C, EPRS1, ACSBG2, KAT2A, PLA2G6, NRAS, FGF19, B4GALT6, CR2, ACAT1, ACAP3, GNB2, PI4KB, RPL29, NOP58, UBXN6, EXOSC8, PPP1R1B, LAMB1, DNM2, IKBKE, SOCS6, CNOT3, PSMD2, ULK2, ARAF, MPZL1, SSH3, VDR, SLC25A4, VPS4B, STX12, SLC1A3, YWHAB, CA8, ROBO3, IL1A, IL17RA, IL13RA2, AP2B1, EIF3E, PRKAR1B, PRKG1, VCAN, GIT1, FLNA, CSNK1A1, NARS2, EEF1A1, MOGS, POLR2F, TF, SYNJ1, RUVBL1, MGAT4B, KLHL13, IRAK2, SGPL1, WASF2, SLC6A11, SARS2, TH, MDH1, JUNB, SQSTM1, EIF4B, RNF185, POFUT1, ACAP2, PSMF1, SIL1, PTGS2, RELA, DLG1, KLRC1, CCL5, MAN1B1, SLC4A2, SLC18A2, UGGT1, GABRQ, NTNG2, AXIN1, NKD1, CASP10, MAPK13, RPL37A, KIF5B, PTGS1, MAPK14, NLRX1, CD74, SEC61A1, RXRA, AAAS, TMSB4X, BMPR1B, MLKL, ITPR1, MAP2K4, MOB1B, LAMP3, ITGB6, RPS4Y1, MAPK12, SEC24B, GAD1, FOLR1, LPAR4, EDC3, PGAM5, ARSA, NUP210, RAB5A, HPSE, ZNF274, ID3, CERS3, TRPC1, DNAJC1, AGA, TNFRSF10C, RAMP1, PSMC4, GNG4, PPP3R1, B4GALNT1, CREB3L2, PTPRF, HARS2, AGRN, NVL, HLA-DPA1, CD47, COL6A2, CBLB, GRIN2A, CIITA, C1S, SNRPA, DNAJB2, COL3A1, SNU13, NGEF, NF2, GNS, PTGER3, RAB7A, VTA1, EHD1, POLR2B, COL6A1, SEMA6A, CUL4A, CSF1R, LPCAT1, STIM2, AKR1B1, CAMKK1, POLR3G, ATG12, CTNNA1, P4HB, ITGA6, EFTUD2, EPHA2, SRGAP2, CPLX1, TRPV6, DGKD, EIF3H, RPP30, RDX, PARS2, HYOU1, TARS3, MTFMT, SRP19, MAGI1, TLR3, TBXAS1, MAGI3, MPDZ, VIPR1, SEC11C, CTNNBL1, CDC5L, CD38, RPS6KA4, NPBWR1, IRF5, MCOLN1, FGFR2, DFFA, WNT7B, GEMIN8, DPYSL2, SFTPD, ATG16L1, ATP6V0A4, AP3M2, ACSL1, RPL27, EGLN2, IKBKG, SLC27A4, SNAP23, PIGT, PLCD3, WDR3, UBE2L3, SNRPE, RPS6KB1, SCNN1G, MAN1A1, BNIP1, CA3, PPP3CB, DERL1, PRPF8, ALDH7A1, ORAI2, SH3GL1, SMPD3, ACER3, CAMK2G, RPL14, PDIA6, SPTLC3, LPAR2, IGF2R, GRM3, DGKQ, HEXB, HLA-C, RBM17, ORAI1, PPP2R5A, JAK3, SEC31A, CUL7, GABRA2, PSMD8, EPHB2, NEDD4L, CXCL1, EGLN1, POLR2G, RPL3, GNL3, PAFAH1B1, SMAD6, EDNRB, GPC1, GLA, STAM, BUB1, FGF5, DNASE2, NTRK2, HSP90AB1, RPS15A, CD46, PDGFA, ACSL5, HEXA, HLA-DMA, NTF4, AP1G1, B3GLCT, CSNK1D, FOXO3, ATG5, EPHB3, HMMR, GBA1, TPP1, PREX1, SLC24A1, IFI30, CD33, STAT5B, AGPS, HERC4, NHP2, POMT1, LEPR, POLR2L, PIM1, ADRA1D, AQP1, MRPL13, SDC3, HBEGF, TSG101, GABRE, SRSF1, MAP3K5, NUDT16, GABARAPL1, WARS2, POP1, IL20, CLDN15, CDC23, AIFM1, CAMKK2, NECTIN3, DGKG, TUBA1C, ACTG2, PABPC5, LAMA4, BRAF, RAB31, MDN1, PRPF38B, C1GALT1, SORBS1, RPP25L, CANX, HAGHL, HLA-DQB1, CDC34, TOB2, NOP56, NRXN2, CCNA2, PPT2, SHC1, TOB1, MARCKSL1, RAN, WNT11, TCF7L2, HAGH, MTM1, MTREX, NPY1R, PLA2R1, MAPK1, IL18R1, CLEC7A, FBXW11, POLR3H, PIGQ, MRPS10, RAB11FIP5, ANGPT4, DHX15, EIF4G3, CDC42, GLI2, ARAP2, TBK1, PPIF, COL1A1, RPL11, GALNT1, HKDC1, BMP2, EPB41L3, LRP6, CACNA1B, VEGFB, EFNA5, SORT1, UBE2E3, XPOT, FMR1, PLPP2, WNT5A, HSPA9, RCAN2, RPLP2, MSN, SNRPD1, CDK4, MED16, B3GNT5, TXK, GNAI2, FARSB, TEAD2, DYNC1LI1, SEC61G, SIGLEC1, CNOT2, PPP2R5B, FBXO6, NUP93, PIK3CD, CAPN1, CTSF, SKP2, HRAS, USP8, DPM3, UBE2N, SPRY4, CNTF, IL13RA1, KDSR, SRF, KCNJ2, NCF2, IL15, CDC25C, ADAR, IRS1, P2RX4, ACVR2B, PRKAG1, SMNDC1, SCARB1, BAD, KAT2B, RFT1, PRPF19, NEGR1, OXTR, IL12RB2, GPAA1, CDC26, ANAPC2, CTTN, CYP2J2, TNFSF15, SSH1, TAPBP, LIMK2, GNAI3, PPP2R2C, AARS1, RAD23A, STAT1, PRKG2, TNF, JUN, PDCD6IP, PSAP, IFNAR1, GNAO1, EPN1, IARS2, VCP, TNC, ID1, RPS24, TREM2, SRSF6, DDX39B, RPS21, KCNMA1, RELB, AGAP2, PRKAR2A, MAN2A1, ARHGEF6, PDGFB, IRAK1, RPL13A, SOCS1, PGAP1, CARS2, IMP4, GNG12, UNC13A, CARD8, STING1, WNT2B, TAB2, BRK1, NSF, NFKB2, SH3KBP1, GAB2, RPS20, SOCS7, IMP3, AP1S1, FBXO2, ITCH, NECTIN1, EZR, ST3GAL4, FZD9, TAS2R5, DOLPP1, HNRNPM, PPIE, STX3, STIM1, MAD2L1, FES, IL20RA, SEC62, INPP1, DEGS1, EPHA3, CALD1, PFKFB3, SCARB2, CTNS, SMPD4, ST3GAL3, PSMD3, PTGFR, TNXB, RAB22A, ST3GAL5, ACSL3, FOXO1, MAP3K2, RAPGEF1, TJP2, WASF3, DAB2, RPL22, BAMBI, PHKA2, NTN1, GLO1, RCL1, IQSEC1, CCNB2, SLIT2, EPB41, GXYLT2, PPP2CA, CACNA1C, FZD6, PPP1CA, ATG4B, BBC3, SUMF1, UGGT2, PLXNB2, CTSA, TNFRSF9, COL5A3, PATJ, CRK, SDC2, FZD2, STAT6, CNTN1, RHEB, CSF1, XAB2, CBLC, OR52N2, MAGI2, SEMA7A, PARD3, RPS6KA6, WDR75, PIAS3, WNT6, MOB1A, TRAK2, STX1B, ME2, COL2A1, GPC4, FGF2, CLDN23, A4GALT, ATG4C, GABARAP, CPT1A, RPL22L1, IL7R, UBE2G2, PRKCQ, CD1D, ADRA1B, INPP5B, EIF3F, ACAP1, CAMK2D, ATP6V0A1, ULBP3, GALNT13, INPP4A, BPNT2, CPEB1, SOCS5, CERS2, SEMA4B, RPL19, SGMS2, TUBB2B, AP2A1, CHRNB4, ID4, LCK, RPS23, UBA1, FN1, MGAT4A, PUF60, PSMD1, RPL36, RHOBTB2, VPS36, ITGA3, JAG1, ALG1, CNGA1, PSMB6, TIAM1, WNT10B, FH, CYBA, PAK2, INPP5K, CXCR2, P2RY6, UPF3B, PIK3CA, KCNN4, KIT, PSMD6, CDC20, RBL1, CHRM4, UBE2O, UBQLN2, EIF4E2, CLOCK, SEMA3E, TICAM1, ICAM1, RBM22, ARHGDIB, CD63, WNT9A, ACE2, PRDM4, CDH4, YOD1, MAP2K1, PPARG, DDB2, APC2, EFNA1, OR52E2, EHD2, LILRB4, ARHGEF1, ROCK2, IL1B, UBE2Q2, DIAPH1, MGAT5B, UTP6, PABPC3, PDIA3, RAP1A, TNFSF9, MDM2, NXT1, PARD6G, LDHD, BMAL1, RPL3L, STX11, C5, CD9, UFD1, EXOSC1, PTAFR, CX3CL1, ARNT, UTP15, PPP3CA, PAN2, COLEC11, UBE3C, DBI, UTP14A, PLCE1, MAPK3, TLN2, AP2M1, ACTN4, PFN4, XRN1, GHR, CALB1, PYM1, PFKL, NPC1, GALNT4, DYNC2H1, MRPL18, PSMD11, PAK1, POLR3K, CFLAR, RYR1, RPL32, PLXNA3, CSF3, EIF2B4, LRRC4B, PLCG1, CLTC, SENP2, HSPA1A, IRAK3, SMPD2, SF3B4, DNAJB1, ALCAM, RPL12, PARVB, FUT9, GABRG1, FXR2, FZD5, RPL18A, MAPKAPK2, DNM1, WNT4, RPS11, UBQLNL, ALG2, RGS2, ACSS2, DLG2, COL12A1, GCNT4, ULK1, RPS14, MAVS, PCBP1, JAK1, GLB1, ARHGAP35, LUM, NOD2, ITGA10, PSMB4, ARHGEF7, COL4A1, UBE2D4, MRPL27, S1PR5, SLC2A1, FGFR3, ITGB8, B3GALT4, GALNT2, GALNS, BIRC3, MKNK2, CLTCL1, SRSF3, ANPEP, THRB, DOLK, KCNB1, MRPL34, ADCY7, PRKCSH, EPHA6, POLR2E, FGF11, GRK2, PABPC1, COMT, SLC1A5, NOS1, TNFSF14, THOC6, AKR1B10, SLC16A10, F12, RASA1, OLR1, ALG5, EIF3I, CDH3, RIPK1, BET1L, AMPH, EOGT, TUBB6, MRPL3, DCN, CA13, EIF4G2, ERLEC1, DHX58, ATP6V1H, ATF2, NCOR1, RPS15, BAIAP2, ULK3, UBE2Z, GAR1, TRPV4, GRK3, NRCAM, SLC25A5, LAMA5, TAF9, THBS1, THRA, CYP27A1, COL4A6, CD68, DLAT, SSR4, JAM2, GRHPR, ERCC8, PAK3, MAP2K5, MC1R, GSN, SMAD9, ALDOA, PLCB3, ST3GAL2, GNA13, ERBIN, ARPC5, UBE2I, FUCA1, GTF2IRD1, FARS2, IL6, HSPA4, SPRY2, MAN1A2, RPSA2, INSR, UBE2A, BAX, RAB11FIP1, DDX46, S1PR3, PIAS2, TEC, PDCD4, COL4A4, PRKAR2B, SEMA4A, SNRNP40, WNT16, CD44, IPPK, TNFRSF1B, STXBP1, RPL35A, DCPS, CCL27, SEC31B, PIGV, GGA3, FUT2, AP2A2, PRKAR1A, CLDN3, CALML3, KIDINS220, SHANK3, NFKBIB, TNFRSF12A, VAPA, GUCY1A2, SEC11A, PROS1, WDR36, VCL, CBL, CHRNB1, ALOX5, NFYA, MED4, CHERP, PRKACB, PIGK, SIRPA, IDS, CHMP7, CARD6, TNFRSF11B, STX18, NECTIN4, MAG, CXCL16, IMPA1, PPP2R3A, TRIM37, ALG11, WNT7A, CHRM3, CDS1, AFDN, DPAGT1, KCNK5, CXXC4, TRA2B, LAMP2, GLUL, CCND2, APP, SELL, SEMA5B, SPRED2, BTG2, IL22RA1, MRPL35, NOD1, BIRC2, RPP25, NFE2L2, RAB5B, PRKAA1, SPRED1, TCF7, GAA, UBR5, SLC3A2, MMP7, CAV2, SCN1A, ITGB4, GALNT7, TSC2, STAT2, GCNT3, CCND1, NXT2, CCNB1, RFXANK, SOCS2, DLG4, HLA-B, REXO2, TNFRSF6B, NAGA, TFDP1, PIGW, GJA1, VDAC1, GGA2, ACOX3, RPS8, SYMPK, PPP1R12A, NPR2, MYH9, PLK1, MRPS6, SF3B1, LTB, IGF2, PLAU, PDK1, PIP5K1C, TRAF1, UBE2G1, TIMP3, INHBA, PLPP1, SF3B5, GM2A, MRPS2, GLUD2, GRIN2D, FGD1, IRF1, HK2, TUBA4A, PAN3, PRICKLE1, PIK3R3, SNAI2, STRAP, THOC5, TRIP6, BAG2, CYP4X1, OS9, SRGAP1, FPR2, DGKH, NCK2, CHPT1, CTSZ, ITGA1, ACACA, SH2D2A, ABCA2, PLA2G4A, PIK3C3, RHOD, DNAJA1, YKT6, LSM3, CPT1B, MME, SMURF1, CSNK2A2, ROCK1, CADM3, CD40, EIF3C, LPCAT2, FHL2, CHMP5, SKIC2, COL6A3, UBOX5, FAS, EXOSC9, DPM2, STK3, CALCRL, YWHAG, CLN5, THBS3, CFL1, IQSEC2, CNTNAP1, MRPL9, UPF3A, CD274, TCOF1, IL4R, GTPBP4, MYH15, PTK2B, GALNT14, VCAM1, PLXNB3, PARVA, CNOT9, RPL31, PC, UBA2, NCF1, TNFSF13B, ATP6V1B1, EIF3G, TLR4, SLC27A2, EIF3B, MRPS15, PPP2R1A, IL18, HSPD1, CA9, RPL7, ABLIM2, MRPL11, ELAC2, MED24, INPPL1, RET, SRSF4, TAB1, POLR1H, GAPDH, MEFV, LDLRAP1, TUBA1B, PSMD4, EIF1, PKM, MRPL14, CDC25A, DCTN4, MYL7, GRIN3A, CLDN9, CALR, NLGN4Y, ADORA2A, RPS13, INPP5D, SRSF2, PIGM, SEMA4F, RPL17, MYL6, FZD1, ATP2A2, MRPS5, RPS2, SMAP2, GEMIN7, SEH1L, PTGER4, GNA12, LAMB2, BRCA1, ARSG, B4GALT5, CD86, C2orf15, CTBP2, STT3B, PIGF, CXCR1, CFI, CD14, MGAT5, GLUD1, LAPTM5, COL1A2, TBKBP1, PPT1, PPP2R5D, REXO1, WWP1, GRIK2, PLXNC1, SERPINE1, TYK2, MYH14, SLC1A1, SNRNP200, ASIC1, P2RY1, AP1S2, HNRNPU, INPP5A, GNA11, POLR2A, IMMP2L, CAMK4, MRPL4, B3GALT1, ITGAV, LPCAT4, LSM4, RASSF5, AP1M2, MRPS9, MAOA, NEDD4, PPP3CC, HLA-A, PABPC4L, PSEN2, MYLK4, PIGG, DNAJC6, TJP3, TNFRSF14, LAMA2, LAMA1, CTSC, HYAL1, SLC2A4, BMP8B, ACVR1, TBL3, UBQLN1, B4GALT4, RPS6KB2, DAAM2, WTIP, PTK2, GANAB, HLA-G, SHANK1, VANGL2, NARS1, MAP3K4, LAMB3, NLK, L1CAM, SPIRE1, KCNMB4, CTSW, COL11A1, CFD, POLR1B, YARS1, NR1H3, PSAPL1, GCNT1, ERN1, RPL34, NFYC, RPP40, GNL2, CCL20, P2RX7, OCRL, SKIC8, RASGRF1, GNPTG, SPN, EFNB1, PARD6A, CNOT7, ATP6V0A2, CD59, SAR1A, ACOX2, PROC, ATP6V0D2, VARS2, RARS2, PIGX, PLCB2, ALDH9A1, RNF125, HSPA4L, UPF1, PHAX, EGFR, SPHK2, GALNT12, SAE1, TNFSF11, LDHB, PTPN1, FRAT2, GABRG2, MAP2K2, HRH1, UBE4B, NUP155, B3GNT4, CD244, HLA-DOB, DOCK1, MAD2L2, P2RX6, PLA2G15, CA2, SEMA5A, INPP5J, NOP10, PIAS4, RPL6, INHBB, AP3S2, ITGB2, UBA6, LATS2, PLA2G12A, SUGT1, CASP6, SDC1, EPB41L2, SFRP1, SCNN1B, TACC3, ADRB1, ITGB1, FOSB, MRPS7, TWIST2, MYC, DNAJC10, TNFRSF1A, MYH3, DDB1, CDC27, CLCF1, CUL2, LSM2, LSG1, CYBB, MARS2, AZI2, CDC16, SKP1, VAV2, SIN3A, MRPL24, ARRB1, PIK3AP1, IFNGR1, QRSL1, LDHC, RPP14, DNM3, THBD, ATP6V1E1, HSP90B1, SF3B6, PXN, PLAT, F3, PHF5A, CORO1A, SERPING1, NPR1, PIP5K1A, XBP1, DFFB, SEMA6B, PML, XPO5, RNF5, AP1B1, PLD2, HLA-DRA, NUP37, LFNG, SNAI1, LTBP1, PFKP, PLD3, SMURF2, DVL3, POLR3E, TAP1, IL23A, IQGAP1, DCTN2, PRKCD, BTG3, PRLR, CDH15, PIK3C2A, UBE2R2, SPRY1, MYO10, PPP1R12C, HOXD10, ANGPTL4, VASP, SLC27A5, EPB41L1, RAC3, GCNT2, AMOTL1, EDAR, MICB, DIAPH2, ETS1, HK1, PDIA4, FZD7, ASAP2, MRAS, ST6GALNAC1, BDNF, SLC38A5, PTPN6, SH3BP2, CA5B, YARS2, TUBB, GLG1, MEF2C, WBP11, IL12A, NEU3, POLR3D, ATP1A1, GUCY1A1, RPL23, FZD4, HSPH1, CUL4B, LAPTM4B, OTUD5, RAMP2, IL17RB, FGF13, OPRL1, PAK6, SEMA3D, CST4, NCBP1, PPP2CB, PITX2, CERK, ACTB, ALOX15B, IDUA, ASAP3, RPL28, ARPC1B
Column: 41598_2017_19010_MOESM13_ESM.xlsx-COMPARED_GENES-INVASION_AND_METASTASIS_X_EVADING_IMMUNE_DESTRUCTION; 41598_2017_19010_MOESM12_ESM.xlsx-COMPARED_GENES-INVASION_AND_METASTASIS_X_EVADING_IMMUNE_DESTRUCTION
Caption: was applied to all 3717 DEGs found in our analyses of q-values (Supplementary Table **6D**)  Supplementary table 6D

Paper: PMC5792437 (part 14 of 66)
